Gene lists read by software from the paper's tables and supplementary files (Rummagene). Names were converted to human gene symbols, whatever the organism studied; row order is not kept.

Genes (89): ABCC4, ABCG5, ABCG8, ACTB, ACTN1, ACVRL1, ADAMTS13, ANKRD26, ANO6, AP3B1, AP3D1, ARPC1B, BLOC1S3, BLOC1S6, CDC42, CYCS, DTNBP1, ENG, ETV6, F10, F11, F12, F13A1, F13B, F2, F5, F7, F8, F9, FERMT3, FGA, FGB, FGG, FLI1, FYB1, GATA1, GFI1B, GGCX, GNE, GP1BA, GP1BB, GP6, GP9, HOXA11, HPS1, HPS3, HPS4, HPS5, HPS6, HRG, IKZF5, ITGA2B, ITGB3, KDSR, KNG1, LMAN1, LYST, MCFD2, MECOM, MPIG6B, MPL, NBEAL2, P2RY12, PLA2G4A, PLAU, PLG, PROC, PROS1, PTGS1, RAP1B, RASGRP2, RBM8A, SERPINC1, SERPIND1, SERPINE1, SERPINF2, SLFN14, SMAD4, SRC, TBXA2R, TBXAS1, THBD, THPO, TPM4, TUBB1, VIPAS39, VKORC1, VPS33B, VWF
Column: v319.xml-Table_1-Gene

Paper: PMC10922649
